Paper: PMC9197519
Gene lists read by software from the paper's tables and supplementary files (Rummagene). Names were converted to human gene symbols, whatever the organism studied; row order is not kept.

Column: jci-132-156821-s038.xlsx-Sheet1-Unnamed_1
Caption: Supplemental table 4
Genes (11): RPS18, IL21, RORC, IL17A, IFNG, CXCL13, CXCL9, CXCL11, BCL6, IL13, CXCL10
